Paper: PMC12416555
Source: Rummagene, which extracts columns of genes from supplementary tables. Genes are given as human symbols even where the study used another organism, and not in the table's order.

Column: 15491-162508-2-SP.xlsx-Table_S4-DOI_10_17816_CP15491-145520_This_supplementary_data_is_a_part_of_the_original_submission_It_is_posted_as_it_was_supplied_by_the_authors
Genes (1197): ZNF544, SLC25A1, RPL36A, NFE2L3, BRCA1, RDH12, ZC3H12C, C1orf198, SFRP5, PFDN5, ZNF426, COL16A1, DNAAF9, ITM2B, SLC35B2, ARRDC2, FTL, LRRC1, CARD6, GMPR2, PXN, GPR63, ARSI, PPDPF, STARD8, OTUD7B, YTHDC1, QKI, FCHO2, ANKRD13C, HDAC1, NDUFS4, ATP5F1E, GLE1, EMC3, GAL3ST1, NIT1, FAM32A, ZFAND4, BRD10, KIAA2013, TAS2R14, KCTD18, H2AJ, DDX60, MAVS, PLEKHG3, EIF2B5, DBT, MAGED2, CAPRIN2, RIPOR3, CNKSR3, SMAD9, PACSIN3, C1QL3, PIK3IP1, FMO5, PRR14, L3MBTL2, TEAD2, CHST6, PSMA6, CDCA3, TMEM266, RPL31, ZDHHC2, AAGAB, PEAR1, SEPTIN6, TMEM134, PNKD, TVP23A, CIMAP1B, P4HA1, VMAC, TSGA10, KCND1, BRD7, IPCEF1, TRIP6, SPAG7, STS, SH3BP4, DVL2, RPL14, HMG20B, ZKSCAN5, IP6K3, PPP2CB, COL4A5, PSMB3, EIF6, GPR62, EML3, RPS6KA2, GNB5, MRPS10, DPP10, SERPINF1, NTHL1, ABCD4, SOX18, FAM149A, RNF8, SLFN13, ZNF599, ACOT2, CLEC18B, SLC26A1, DIPK2B, HYI, FAM181B, CDK11A, PACC1, GCSH, GAREM2, ABCA2, TRPM2, RBM8A, GNG2, GFAP, HAUS7, PSMB4, CNPPD1, ATOX1, CAMK2D, SCD5, CCNE2, RAD51B, PABPC3, MRPL38, NUP160, SAP30, ZNF429, PLS1, LRP5, PSMB7, KIF9, FUT8, GLIPR2, PSMG4, REEP3, FAM216A, POLR1E, FZD10, PSMB6, NEDD4, ABCA6, NOTCH1, RPL41, AP2S1, NT5C2, ARF6, ETFBKMT, C19orf38, SECISBP2L, HYLS1, RPL19, ENPP4, ARHGAP23, PMPCB, RAD51C, SELL, GIPC3, RHOB, RP2, HMSD, ATF7, ELF1, ARF5, SLC35G1, CCDC159, PSMC5, DHRS7B, VWA1, PDK4, DMXL2, LY75, MTMR10, ZNRF2, GLA, UROD, SBNO2, MRPL17, KIF27, SCD, NDUFB2, TAF9, NOP10, PRMT3, PDE10A, ERC2, RGS2, TNFRSF1B, BLVRB, SLC4A2, SNX25, TRAF3IP3, BMP2, DOK1, ZNF624, SOWAHC, SIRT1, SREBF1, ARLN, UFC1, SLC38A3, KHNYN, EMILIN3, SPPL2B, ABL1, ZNF396, ACOT8, LIMA1, TMEM63A, COL9A2, FGF14, KLF3, PPA2, LOXL2, RPS27A, PHF2, FGFR2, CASC3, LIMD1, CASP6, CYP4V2, MEX3D, ZNF821, GNAI1, SFMBT1, RPS10, GARIN1A, SNRPE, RXYLT1, PPIA, CDC73, CSTF2T, TMC6, PRELID3A, AATF, LRRC4, MRPL11, MIOS, SGCB, LRRTM3, APAF1, RCC1L, NDUFA9, COPS7A, ARHGAP31, CLN3, MSH3, SLC25A6, NUDT13, ABRAXAS1, FAU, B3GNT5, ANKEF1, VCPKMT, NICN1, ELP3, CSF1, ELOVL2, HMX1, RTL8B, CYP27A1, TIE1, STAR, TULP4, DDX10, MAT2B, ATP6V1D, TUBB3, IRF1, LMNA, PAFAH2, MSL3, NID2, NPR2, ADGRL4, ANKRD39, B9D1, CERS2, SLC71A2, SMIM26, SRPRB, DMPK, ATOH8, IL11RA, CCNK, THBS2, DNAH17, RPS5, UBR1, ISG15, NHLH2, SLC39A1, PTER, WSCD1, CDC42EP1, BMP7, PGM5, FAM219B, PIEZO1, NRAS, NEDD1, ROM1, SYDE1, RPL6, SMIM15, TNS3, TMSB4Y, COPG1, EXOC5, DTWD2, RASAL3, TTF2, GPAT3, NDEL1, NDUFS5, MYO10, CTSA, MYBL1, PAGR1, FOXJ3, MBD6, PARP4, SELENOP, PPP2CA, CDK11B, MYL12B, FRMPD2, INPPL1, COPS6, APLP1, STAG3, STK3, SGPP1, ZNF449, GAS2L1, EOLA2, KLHDC4, CDK7, CHST14, LMBRD1, AASS, CNN2, RACK1, NARS1, GTF3A, HAUS6, PRMT1, ARIH1, LOC102724250, SUCLG1, PTGDS, MAP7, ZNF486, TIMM9, SLC13A3, MAGEE2, CUTA, ANKRD40, GLRB, KHK, TNK1, AKR1A1, MRPL10, DCLK1, GARS1, GPR137B, EPHB4, IFRD2, EVI2B, SNX18, POU3F3, RPAIN, MECR, LCNL1, LRAT, KANK1, NEK7, SLCO2B1, LRATD2, MAP3K3, TWF1, BABAM2, C15orf62, ADGRG6, FBXL7, ATP5F1C, CORO1A, PAIP1, TMEM59, TTLL3, SOD1, GDF1, TJAP1, ARSB, CCT2, E2F5, FLNB, RPL10A, PTGES3L, COX6B1, UNC50, PRR18, EIF3L, MYH14, ASTE1, CDC37, BCL2L12, LAMP2, GSTA4, ACTL6A, RAB33B, UNK, FAM89A, RILPL1, LTBP3, ETV5, B3GAT1, SUMO1, CLCF1, CBFB, EFCAB14, SAMM50, SPAG9, CCDC138, AVIL, SGMS1, RAB10, MKRN3, PTRH2, TMEM179B, DPYD, NDUFA1, STRADB, ANXA2R, GNG10, RESF1, ZC3H12B, SLC35D2, GEMIN4, ATG14, ANKRD36B, PLPP1, VASH1, GPR4, MPP1, FAIM, ANKRD42, EIF3CL, NUDCD2, CDC14B, CRPPA, TVP23C, SLC25A35, PPHLN1, NIPSNAP3A, PTPRD, GALNTL6, MRPS22, FBRSL1, FHDC1, PLA2G12A, TSC22D4, MYO15A, ITGB1, INSYN2A, SLC52A3, PSAT1, SCRIB, FZD5, KHSRP, SYT2, CAT, SPOCK3, TNS1, RPL17, FMNL2, LEAP2, OXCT1, ARHGEF1, HSD3B7, RAD1, PRKN, EIF3D, XKR8, RAP1A, PCDH12, TTC12, BTRC, DOCK10, SHH, PHOSPHO1, ZGRF1, SCFD1, GJB1, NUP188, TMEFF1, PLXNB3, BMP8A, TTC7A, NKX6-2, SEC22C, SPOUT1, RPL36AL, RPS14, HEG1, SHKBP1, SPPL2A, CP, MB21D2, ARGLU1, TMEM278, TGFA, CDH23, CRTAP, TCAF2, NFKB2, MYO15B, GOT2, TEX2, KANSL3, RPL18A, VSTM4, GM2A, PRR3, FAM222A, COL9A3, ORC5, RPL27, ABCA10, PPIH, NUDT12, PATZ1, RTRAF, BRAF, KPNA2, BCL7B, APBA3, KIF16B, TMEM177, RBM17, SEMA4B, ASPHD2, PLLP, EPSTI1, RPL7A, NDUFB11, GBP3, TBC1D19, PCMT1, BMP1, TFG, MARS1, RPS18, STK36, TM2D1, MVB12B, BOK, PREX2, PCGF5, SPCS2, SASH1, SERINC5, SLC19A1, HAPLN2, LGR4, ARHGEF10, RAB9B, SAMD1, WDR19, PEX13, MRM3, CPOX, RFTN2, REEP1, PRKD3, XKR6, ECPAS, PLAAT5, BEND6, IL3RA, MAG, ASB6, CREB3L2, ZFYVE16, RGS6, TRPV6, DOCK5, RPS13, EFS, TEP1, FCHSD2, RNF213, UBE2J1, GTF2IRD1, TRAM1L1, MTHFD1, OGFOD3, MCUB, OSBPL3, BRAT1, PLIN3, BHLHE41, LOC400499, PDCD5, PDZD8, LATS1, SLC25A5, EDIL3, RGN, TMEM185B, IMPACT, LAT, SMIM5, SGK3, RTP4, APTX, WDR81, APRT, H2BC21, COP1, SERHL2, SERTAD3, IAH1, NECAP1, IDH3G, SLC71A1, TNFAIP3, RPUSD3, FPR1, WDR5B, RUVBL1, VPS36, MEGF9, TRPV3, CYBC1, ABTB2, HAAO, TMEM80, PCYOX1L, RHOA, SLC44A2, SSBP1, CCNI2, LRP6, BMP8B, PYGB, MARCHF8, CREB3L4, GPM6B, COX7A2, RRM1, WDFY2, NHERF1, SRRM1, CRB2, MAP1LC3B, VDAC3, MAPKAPK2, H2AX, RIN2, YIPF5, DYNLRB1, SEMA4D, TRUB2, SLC45A3, RGL2, ACSF3, ARL8A, TCF7, CEP152, NGFR, ZNF285, COL18A1, RND1, GTF2F1, PCYOX1, TOMM7, TRPM6, SAR1B, CFI, STRN3, SOCS3, TAF4, YIF1A, HRH2, HEXB, CD9, RHBDL2, TTLL4, LRP10, CLIC4, FYCO1, RPS21, CD83, ARL6IP6, SERPINB6, RUNDC1, PCBD2, UQCRC1, LPIN2, PPP3CC, TMEM140, SNX1, CHSY1, GAPDH, MRPL24, GNG7, PCCA, MARCKSL1, ROBO3, SQLE, TIGD5, PLXNB1, LZTS2, PDHA1, PLIN2, ULK2, OXA1L, S1PR5, UNC13D, MYO1D, TIMM22, PSMD1, KAT2B, KARS1, AFG2A, RAB21, MAL, CEP68, USF2, MRPL27, NEMP2, SAFB2, BST1, SNAP23, COX6A1, ATN1, GALNT10, GDE1, CDYL, RPS4X, TUBB4B, CHST3, PHC2, COL9A1, PIK3C2B, KCTD5, FH, TTYH1, TM2D2, BRWD1, TOB2, NSMCE2, RRP1B, G3BP1, NEB, SLC35D1, COPS3, DPF2, CCDC78, RPL26, LDB3, RPL39, TSC22D3, LIMS2, ALKBH3, INTS12, OPRD1, FAR2, CXADR, SLC9A9, UQCRH, PHKA2, ZNF593, NPHP3, SLC5A11, CHFR, SPTLC1, MYG1, CARS1, ATP5ME, RPS11, RANBP9, TBX6, GPN1, SLC29A1, HYAL3, ZNF212, ABHD4, TOR1A, ERLN, RFFL, FOXO3, VPS4B, MRI1, SIL1, EIF3K, LLGL2, NADSYN1, ADARB2, PLOD3, TBX3, VMP1, STOML2, FGD1, USF1, FFAR1, LYSMD3, MRPL37, RTN4IP1, FAM234A, TCFL5, MRPL21, JADE3, PADI2, LZIC, FARSB, RPL12, STARD3NL, SPRYD4, KCTD11, ARAF, TTC9C, SYVN1, TRAP1, UQCR10, RPL7, TCF15, DPY19L4, KIF2A, ZNF850, SLC35B1, BCAT2, BCL2, SALL3, SKP2, PCDHB4, SLC26A9, RWDD2A, NLRC5, LURAP1L, STK10, NMI, ZNF787, MST1, CMSS1, PWP1, LACTB, DRG1, KIF13B, POLK, SCARA3, FCHSD1, H6PD, STARD5, FAT1, VPS37C, ADAMTS18, GOLGA8N, RTKN, LYRM1, APOLD1, BZW2, MRPL55, CLMN, ZFP62, BRWD3, SEZ6L2, BOLA2, PTPRC, CATSPERG, SF3B5, PPP2R1B, ZFYVE1, CCDC90B, PSMB5, PARP3, CRTAC1, PARP6, KIAA1958, PDCD2, PLEKHH2, ESYT1, FEN1, METTL1, TMEM128, KANSL1L, CEP192, MMD2, PPP2R3A, RAMAC, PSMD13, SLAIN1, WDR54, VIPR2, COPZ2, SLC49A4, WASF2, RO60, PLEKHA4, RGCC, RNF181, SUGP1, UBQLN1, CUEDC1, SPRN, SLC37A4, MAP3K11, ITPRID2, USP38, IGSF11, CRTC3, SLC12A9, NIPSNAP1, RMND1, MGAT2, PIN1, KCNMA1, BCL6B, MICU2, GNPDA1, FAM53B, ZFP91, USP27X, DNM2, ADARB1, CD164, PSMG3, RPL4, WSB1, CCDC85C, DOCK6, MMS22L, COPG2, PLAA, CNPY4, LTO1, GALE, ZNF768, LAMTOR5, TRIM37, ZNF211, ZNF91, HINT1, UBC, PHF21A, ISOC1, GALK2, ZNF708, DDR1, TUT1, CASKIN2, LHPP, ZFP69, FA2H, EPHA2, SF3A3, JUP, TRMT10B, RAD21, NDUFS3, MXD3, BRK1, SNRPA1, SF3A2, ZNF710, CCT7, ZNF260, H4C5, THEM4, INTU, AZI2, SIPA1, PCOLCE2, TRIM7, GNA12, RPL9, HEY2, ZNF431, ELOVL5, TOM1, EVI5, LITAF, PQBP1, MRPS27, NFATC1, EDF1, DCP2, PLEKHB1, NIBAN2, PRDX2, METTL26, SRBD1, CACYBP, CHRNB1, TSLIG2, KIAA1191, MIGA1, ERBIN, MFSD8, TJP2, BRD3, TMBIM1, PDCD2L, PLEKHG4, BAMBI, TEX261, SAMD4B, TESK2, WDR13, NES, LCMT1, SLC19A3, PPP2R3B, SLC25A29, CENPB, PITPNA, WWC3, GON7, HERC5, FAM131C, CCDC24, HPS1, C5orf22, PKN1, CPSF3, SIMC1, PLPP2, SP2, SRRD, CA14, GINM1, NDUFA6, CNP, OXER1, PSMA7, GPR37, KIF19, UTP3, DPF3, MMADHC, KIF1C, NUTM2D, GUCA1B, GNL3, ZXDC, AFTPH, RABEPK, CGNL1, TIMM23, PAPPA2, PIAS4, SETD4, CTDSP2, CCR10, CDK6, DDX41, NOB1, LATS2, NDUFAB1, EIF3I, APLN, AMACR, ERGIC3, IRF2BP2, RBCK1, ADSS1, SPECC1, POMT2, DNAH10, DPCD, PSMC3IP, SALL1, EIPR1, ARHGEF10L, RALGAPA1, CHODL, KCNJ14, TXNRD2, BABAM1, GAS1, MOB3A, WIPF1, SGPL1, WDR74, SLC9D1, SOX13, MYH15, GSTO1, NDC1, NME1, USB1, CDKN2C, FCF1, SKP1, SLC44A1, REEP5, DNHD1, NRDC, VAT1, HIKESHI, LRIG3, ISG20, GCLM, TMEM126A, DDX50, PRX, LSS, MICALL1, RAD54L, WASHC2A, UGT8, UAP1L1, KRT10, TRPV2, SUPV3L1, MBNL3, ATP5PD, SYNM, MYOM1, EAPP, GLMN, TWSG1, ATP5MJ, SMG7, CC2D1B, SLC38A12, KLF15, NECAB1, ARPC1A, CRTC2, SIRT2, AGO2, CD68, TBC1D12, TUBG1, VPS45, NDRG3, ALDH3B1, UQCC5, SHROOM1, SEMA4F, KLHL28, KMT5C, PTPN13, STRN, ITGA2, MAP2K2, CHRAC1, GATM, RDH13, KCNJ10, LPIN3, ZFP36, NFS1, TNFRSF10D, EIF2AK4, CYP51A1, RUVBL2, ADSL, CTNS, SH3BP1, TAF6L, ADAMTS4, ARHGAP19, CAVIN1, C1QTNF6, AGA, HINT3, INTS13, MED31, RPL3, YWHAH, TANC1, BEST1, YARS2, COQ3, FAM13A, NUAK2, COX7B, REC8, NKX2-2, TIRAP, ZBED3, CCDC32, SPAG5, ZC3H4, ANGPT2, RHOBTB3, CCT8
